Paper: PMC8492081
Source: Rummagene, which extracts columns of genes from supplementary tables. Genes are given as human symbols even where the study used another organism, and not in the table's order.

Column: ABPID9-000005-041502_1.nxml--Target
Caption: HCC are diagnosed at the advanced stage, where a systemic treatment is offered instead (**Table I**)  Liver cancer systemic therapiesMultiple receptor tyrosine kinasesTyrosine kinase inhibitorMulti-kinase inhibitorsVEGFR2PD-1/PD-L1 pathwayGPC3CD133MUC1EpCAMCD147AFPNKG2DHBV transcripts
Genes (7): AFP BSG GPC3 KDR KLRK1 MUC1 PROM1
